Paper: PMC13575134
Source: Rummagene, which extracts columns of genes from supplementary tables. Genes are given as human symbols even where the study used another organism, and not in the table's order.

Column: 41598_2026_53283_MOESM1_ESM.pdf-0-Gene
Genes (42): PDE6B, GRK1, MPP1, RHO, RDH13, CRYAB, VAT1L, RCVRN, GUCA1A, CROCC, MYO3A, GNAT1, PLCB4, RLBP1, RBP3, FMN1, VSX2, ATP1B2, SLC24A1, CRABP1, CLUL1, ABCA4, KCNB1, OPN1SW, GNB5, PDC, ARL3, UNC119, RGS9, GNGT1, HCN1, ARR3, CRYAA, AIPL1, PDE6A, IMPG2, EGFLAM, ROM1, CRX, MSI1, SAG, IMPG1

Column: 41598_2026_53283_MOESM3_ESM.xlsx-Total_protein_purified-Protein_name
Genes (2237): DDX41, CNGA1, TOR1AIP1, NDUFC2, RSL1D1, ATP6V1E1, ENO1, AP2M1, ARL3, BCL2L13, FXR2, LMAN1, NDUFA13, SUCLG1, SRPRA, ZFP91, GTF3C3, ARHGEF37, CHCHD6, SF3B3, ATP6V0D1, RABL3, HEATR5B, HNRNPH2, PRAF2, BASP1, RPL34, CNTN1, STIP1, ABCF2, VPS39, PSMD11, SLC15A2, DOCK7, TAF15, ALG5, C11orf98, SRP72, ERAP1, EGFLAM, LMNB1, PABPN1, CALD1, CKAP4, DNM2, APOO, RPS2, FLOT2, PSMA7, GGA2, DYNC1LI1, EXOC4, SCP2, MYL6, ALDH2, TOMM34, PQBP1, TPP1, CDC42BPB, PTPMT1, COG7, PGAP1, ILF2, RAB12, ZZEF1, IQGAP2, MACF1, INPP1, GNG7, SRSF6, CNDP2, CNOT1, CAD, GNGT1, RTN4, LENG8, CAPRIN1, TLCD4, AGTPBP1, COX6C, APOL2, H1-10, TRIR, L2HGDH, CHERP, EIF3M, LTAP1, GEMIN5, CYFIP1, EIF4A3, LUC7L2, IK, RPS27L, TLN2, IMPG2, NDUFA7, STMN3, AP3D1, RBM27, CCDC22, ZNF326, VIM, NDUFS1, SEPTIN4, CRYL1, ACTR1A, MTA2, RAN, MRPS9, PNPLA8, UBA1, AP2B1, MICAL3, EEF1D, ACSL3, ARL6, GNAQ, GAR1, ZFR, SLIRP, MRPL4, SPART, DPYSL4, SLC24A1, DYNLRB1, MRPS25, FARSA, TMCC2, EEF1A1, PTPN11, HUWE1, ADD3, PSMD12, MTCL3, RHO, DDRGK1, PIGS, UPF2, PKN2, GYS1, CUL4B, GET4, AARS2, LETMD1, UQCR10, KIAA0513, ARMCX1, ROM1, ANP32E, ATP1B2, COG2, SELENBP1, SLC16A3, ARVCF, SEC31A, S100A10, ARHGEF12, TNPO3, CHLSN, ATL3, NEFL, TECR, GSDME, VPS33B, POLR2B, CISD2, ACTR1B, TCOF1, DCAF1, PRPF31, DPY19L1, DCAKD, SLC39A12, NAMPT, OXSR1, DHX30, PCYT1A, PGRMC2, RPL5, LONP1, TMOD3, TACO1, NOP58, CTNNAL1, USO1, UNC119, TPPP, STK25, SURF4, RPL30, TMCC1, HNRNPA1, PCSK1N, REEP2, ACOT9, EXOC5, COX4I1, SSRP1, EIF4G1, MTA1, EXOC3, UCHL5, CCDC177, SCAMP5, TRAP1, SLC9A1, ARMC9, ELOB, PIP4K2B, NONO, ADCY1, SCRN1, SUCLA2, PPP2R5E, NCEH1, GNA11, SEPTIN7, SKIC2, STX1B, PRXL2A, HSPA5, RPS7, EXOC2, ADD1, DHCR7, ATP5MK, TUBB2A, MAIP1, AGPAT3, OAT, GNB3, RALY, HSP90B1, RAB3C, PSMD13, HARS2, TCEA1, NME3, ATP6V0A1, UBAC2, CRYAB, HNRNPH3, PLAA, AGPAT5, COG1, CMPK1, TPD52, RAB33B, RARS2, LRRC47, TRIM36, MCCC1, RPL24, TUSC3, CAPNS1, PON2, SEC62, RAB27A, COXFA4L2, CYB5R1, RPL3, CAMSAP2, VPS11, VPS16, TBC1D17, DIRAS1, RTF1, SF3B2, CLCN6, PSMD2, TOP2B, PYGB, EPB41L2, TPM2, IARS2, ABHD12, RPS27A, PTMA, PIGG, U2AF1, SIN3A, SRSF2, PRKCB, UQCRFS1, UBXN1, CAMK2D, FKBP4, COPS5, MAP2K4, RAB3B, HMGB2, COBLL1, NTM, SNCG, EPB41, NUMA1, ALDH6A1, DLAT, VPS36, RDH12, PARK7, PDCD6, GNA13, ATP5MG, RPS8, ARFGAP2, ICMT, SYNE2, PIK3R4, PREB, BTAF1, DIRAS2, PGD, EIF4G2, PCID2, SUCLG2, SYVN1, MRPS27, DNAJB4, GNB1, RELCH, ACADVL, LYPLAL1, SLC16A7, LRP1, PDIA6, MRPS31, HDAC6, ARF3, ATP1A3, ATP6V1A, TIMM50, ACTR2, PRPSAP1, RBP3, WASHC5, ZNF787, PADI2, RAB3A, CETN2, RPS23, AIMP1, GUCY1A2, ATP5PO, PPIA, CELSR2, SPAG9, NDUFAF6, JAKMIP1, IGF2BP2, NELFB, PRNP, SRRM2, NCKIPSD, SPTLC1, CCDC88A, VCPIP1, CLU, NUP155, PITPNM1, RAC1, NKIRAS1, NEGR1, NUP160, NDUFS3, DHX9, PRP4K, LLGL2, ZC3H18, PDPK1, STX1A, SCFD1, RPL38, TPR, HSD17B12, KTN1, MRPS34, DPY19L3, RPL32, MTPAP, POLDIP3, MSI1, ZSCAN18, GAPVD1, ACTG1, NSUN2, UGDH, SMARCD1, CHMP3, MYO6, EIF2B4, BIN3, TARDBP, FYCO1, STX12, COMMD3, ATP5IF1, TMEM177, CPSF3, LANCL1, KDM3B, HNRNPUL1, ASPH, NDUFA11, GNAT1, PPP6R3, SUPT16H, RPRD2, ATP2B2, MBOAT2, LZIC, UQCRC2, LEO1, HGS, NUP88, FBL, RANBP6, FEN1, ACBD5, ZNF629, VPS4B, DCTN1, TAP1, TUBGCP3, VAPB, SRI, MPP2, ARK2N, SCG2, GPKOW, TULP1, ESYT2, PEX16, TRIOBP, ETFB, DHRS7B, DOCK9, MEPCE, RPRD1B, MRPL15, TFAM, MATR3, NT5E, MAP7D2, XRCC5, TARS3, POP1, TPI1, NT5C3A, RAB14, HNRNPF, GSK3B, PTDSS2, ATP1A2, TPM3, DAAM1, PRPF3, DNAJA3, API5, NDUFAF4, HOMER3, PPP2R1A, ALG3, COPG2, AKAP8L, LDHB, MTX1, RPL10A, NUDT16L1, TOM1L2, RRAGC, SEPTIN2, ARHGAP1, NDRG1, DDX5, MAPT, COPS6, IDH1, GNAT2, AGL, SYT1, TNR, SCFD2, RGS9, METTL16, GCLM, PYGL, ATAD1, BAG6, SLC4A7, MT-ND1, DOCK10, ZC2HC1A, HKDC1, SEPTIN8, ESPN, MAPK8IP3, HSD17B10, NUP214, DPYSL2, FN3KRP, CDC42EP4, STIM1, MAP3K5, SORBS1, KCNB1, CDC42BPA, P4HB, RCN1, TUBB8, HDDC2, RPL27A, MTCH1, EXOC8, SLC25A46, KDM1A, RPL9, MX1, CHMP2B, CPSF6, PCBP2, PTCD3, ACACA, COQ8A, PLXNB2, AKAP12, PACS1, SEPTIN9, SRSF10, TUBA8, ALG2, ARMC10, ALDH3A2, PGS1, IMPDH2, GABBR2, SF3B1, FLNA, KIF5A, SUGP2, BCKDHA, ACOT7, HIP1R, PELO, CNTNAP1, SERPINH1, ILF3, FAM120C, PGM3, VSNL1, MYO1E, SNX5, LMNA, GPSM1, TTC39B, RUFY1, ANXA2, MAP1A, HSPA2, TCEAL4, SGPL1, MGST3, B3GAT3, PRPH, COPB2, GABBR1, HNRNPA3, LRRC57, TMEM201, SLC37A4, PRKAG1, PCNA, MTX2, SLC6A1, TDRD7, TRA2B, NUCB2, CHMP5, ARL2, SEC22B, HMGB1, NXNL1, NUP133, SNU13, ALG1, ELAC2, DUSP23, EXOSC10, GOLGB1, ITPA, LZTFL1, POLB, SCYL1, XPO7, GTF2B, SEC61B, SNRPA1, TMEM143, RUVBL1, KIF5B, MRPS18B, NUP153, GPX4, ABCB8, RPS25, TARS2, SSBP1, DIAPH2, CLASP2, DNAJA2, OGDH, UBXN6, FIBP, RAPGEF2, NUP205, RBM39, MIA3, HSD17B8, HNRNPD, SCRIB, PPM1L, YLPM1, NAPG, NEDD4L, EFR3B, PDHA1, NES, FUBP1, SAMM50, FECH, USP32, CNNM3, PRDX5, ABCA4, H2AZ2, YME1L1, RTN1, COX5A, PURB, HSDL2, NCBP1, ACAD8, RPL7A, NCAM1, RPL23, CHMP4B, PSMC4, ABCE1, NCKAP1, MRPL11, ANXA7, SCAF1, CCT2, RDH5, FGF2, MRPL14, NDUFA12, DHRS13, COPB1, DIS3, EARS2, PRKRA, EHD1, ARL1, DNAJB6, MSH3, GADD45GIP1, CTSB, TRIM28, AFG3L2, MADD, PFKP, SLC25A11, YBX1, TUBGCP4, AMPD3, EPN1, IMPG1, SCAMP3, SARS1, LIMA1, TLN1, PDIA3, SEPTIN5, PRPS1, EIF5, RAB3GAP2, RPS24, HNRNPC, MRPS11, EEF2, MNDA, PSMD14, DCLK1, RPS19, GARS1, YARS1, COX6A1, DCTN2, ATP1B1, NPM1, SLC33A1, CKB, MFF, FAU, CTCF, NDUFA10, ZNF385A, DIABLO, CLTA, PEF1, SRP54, CAPZB, FUNDC2, PURA, SNTB2, XPO5, RPL13A, PSMD3, GK, TMA16, CADPS, ARF4, ESRRB, GRWD1, INPP5K, CLPTM1, NAXD, TUBG1, PYCR3, PRKAR1A, AP3S2, CSTB, MRPS35, SLC4A3, EVI5L, PAM16, DNAJC5, PCK2, GAPDH, ELAVL1, TMEM70, IPO7, RASAL2, PTP4A3, TFIP11, FKBP5, COXFA4, SFPQ, MCCC2, RNF170, CLASP1, EHD4, WDR13, NDUFS4, DDX18, DPYSL3, SDHA, RPL27, NDUFB3, CDK11A, DNAJC11, MARS1, PLCD3, TBC1D24, SYN1, USP9X, RPS4X, GTF3C2, VPS35L, EIF3G, SLC25A10, BZW1, SLC27A6, OSBPL9, STK39, SLC27A1, KARS1, RO60, VDAC2, EIF4G3, PPP2R5C, MROH1, CPVL, SLMAP, SPTBN2, MLF2, RBM17, COG5, DECR1, NTPCR, HSP90AA1, IFIT5, POLR2E, EIF2S2, PLEKHA7, ALKBH5, CFL1, GNAZ, SPTBN4, KIF2A, UQCC2, PKM, AP3B1, SNPH, MLEC, UNC45A, SNCB, GTF3C4, ACAA1, FXR1, ARPC3, MAZ, OXCT1, SEPTIN10, MMS19, TOMM5, CTBP2, TTC39C, DMTN, DARS1, UPF1, APLP2, ADD2, NDUFB9, AAAS, GNB5, GUCY2D, CYBC1, HNRNPM, CRYAA, DNAJC13, SNRPN, ARMC6, MYO5B, RARS1, TAF6, PEA15, MSI2, CALM1, COASY, SYNGR1, TRIM2, NEIL2, TIAL1, CD2BP2, IDH2, SAFB, GANAB, SRSF9, NFS1, HNRNPA0, LARP7, U2AF2, RPL12, HMGA1, MYH9, RANGAP1, GPHRB, FMR1, OTUB1, EIF3B, USP24, MRPS23, DNAJB1, NDUFA9, NDRG4, UQCRH, WARS1, PSMD9, TIMM29, SET, SYAP1, GUCY1A1, DSTN, ARFGAP1, TMEM35A, IDH3A, ACADM, LSM14A, SARM1, PTPN9, FUS, ALDH1A3, UBA5, AHSA1, ATP6V1D, RRAS, PHGDH, RPL18, RAB39B, KHDRBS1, MYO1B, SDR39U1, CERS2, ARMC8, LIMCH1, FRY, SBDS, GMPPA, TANC1, MFN1, TM9SF3, CCDC93, OGT, TMED10, UMPS, USP10, VPS13D, COPS2, SMARCA4, DDOST, STX3, PRKCSH, GLYR1, ATP5MF, MAP7D1, PPA2, TRAPPC5, CES1, UQCRQ, CENPV, USP5, MTHFD1, SH3GL2, NUDT21, MSH2, AHCTF1, HYOU1, NUP54, CTNND1, MRPS6, TRADD, PRPF4, NDUFAF3, PRPF40B, PPID, CROCC, CFAP410, DNM3, ATP9A, HNRNPDL, STAU2, VTA1, DNAJC9, RPN2, CORO2B, VPS52, RNGTT, GPM6B, ZNF24, MRPS2, RPS20, ATP5ME, SQSTM1, MECP2, GTPBP4, HSPA12A, SLC4A8, NOP56, HHATL, C19orf25, CDK18, SYNJ1, ATP6V1F, PARP1, SAMHD1, RAB9A, CEND1, DDX6, AMPH, MBOAT7, IPO5, VDAC1, ACSL4, CAPN5, CHD2, SLTM, SYNCRIP, MARCKSL1, HSPB1, RLBP1, RPS17, TMEM245, PSMD10, VAT1L, VAPA, PITPNM2, UQCRB, PCYT1B, SNRPC, PLEC, TBC1D10B, STRAP, STX4, SLC7A5, MRPS16, ACAD9, BSG, RPL21, DNAJC3, PRPF8, RPN1, PFN2, GOLGA4, ATP6V1G2, MPP1, RAB3GAP1, DDX17, MRPL46, PTPRA, PBXIP1, CYC1, CAMLG, CKAP5, CYRIB, SNRPD2, UQCC1, RALA, SCAI, GYG1, DHX16, DPYSL5, TP53RK, ACSL6, FYN, U2SURP, PLIN3, NNT, NAT10, SNTB1, MARCKS, ERGIC1, DNM1, RPS6KA3, COX15, ACP1, MRAS, PCMT1, STT3B, EIF3I, DDX42, PRDX6, SRRT, KYAT3, CCT8, TMTC4, MIMS1, GIGYF2, HBB, ACTL6A, WBP11, TUBB1, RPL19, OCRL, FDPS, NSF, SMNDC1, CPSF1, ST13, ASS1, SV2A, CHAMP1, GHITM, IPO9, CTR9, RANBP2, COX7A2L, SSB, HTT, HSD17B2, PIK3C3, NIPA1, PDC, CNN3, PRPF38B, PPIG, RPSA, ABCF1, SGTA, CNP, EFR3A, NDUFA5, YWHAG, CMTM4, WDR7, SYN2, RAB2A, EPB41L5, IFT122, TRIM4, CAMK2B, PLCD4, RPS15A, RPS3, TMT1A, CDS1, CBR4, CDC37, RAB6A, MT-ATP8, PFKM, EHD2, HSPA4L, TCAF1, YWHAH, ASMTL, FKBP8, TAP2, PDCD5, NDUFV2, ANKRD29, VSX2, RPL28, UGGT1, BAG5, PLCH2, RBM42, RAB23, AFG2A, PGM2, GPS1, COA3, GLS, RPA1, WWOX, CERS4, RPLP2, RHEB, ATP1A1, USP7, SUN2, VPS13A, RABL6, SLC6A17, CCDC92, ELP1, CAP1, AP1M1, ACSL1, PIGK, ACTR10, DYNC1H1, NUP98, RPTOR, EPB41L3, OPN1SW, MAOB, CASZ1, RDH10, CAMK1D, CTSD, OS9, RNMT, CTPS2, RIMOC1, XRCC6, TUBB4A, SH3GLB1, OPA1, WDR1, PDS5B, CCT6A, SRPRB, FMN1, GPR158, ARMCX3, NACA, HSD17B11, RPL7, SNCA, WASHC4, BAG3, RBM3, GHDC, DYNC1I2, HSPBP1, STT3A, NCDN, HNRNPAB, DAD1, NAP1L4, PGRMC1, SART1, QARS1, COPS3, JAK1, RCVRN, ADSL, AARS1, VAC14, ANK3, MYH10, DLG4, RALB, HPRT1, EIF3C, SLC25A6, STXBP1, SDHB, PRPS2, ENY2, TCERG1, TMEM63B, RPL17, SART3, TTYH1, POMT2, RETREG3, BIRC6, NUP188, DDX1, ARF6, PTBP2, TSG101, ARR3, EMC3, CIRBP, GSN, HSPA1A, ATXN10, POLR2A, RPS13, MAGED2, CDK5, MYO7A, CDIPT, GULP1, RPL31, MYL12B, ITSN1, CAPZA1, SUN1, NDUFS2, CYRIA, SFXN3, SDF4, NF2, WASHC2A, RAB28, LPCAT2, HAX1, SNX2, CCT7, NIPBL, NPEPPS, ERLIN2, NEFM, SLC30A9, SSR1, EPM2AIP1, SRR, SLC25A1, TF, RPS12, CPSF7, IMPA1, MRPL12, VPS53, SH3GLB2, FRRS1L, GATD1, HACL2, LRPPRC, RTRAF, DYNC1LI2, LYN, HK2, PPA1, EIF3H, SLK, ERC1, ALDH4A1, APOE, MRPS22, HECTD3, WFS1, CRMP1, RPS9, HTATSF1, AKTIP, IFI16, FDFT1, MINK1, DNAJB11, FN3K, SLC27A4, NDUFV1, ATRX, PTK2, UBR4, POMT1, SMIM20, BRI3BP, RPS6, NF1, C2CD2, TMEM209, P4HA1, CAND1, CLGN, REPIN1, HMOX2, PSPC1, ATP5PD, GTF2I, PSMD7, PTPN1, CLCN3, EIF2B1, JMJD6, VPS25, CSRP2, ANP32A, SNX1, RINT1, MT-CO2, SPG7, PPM1E, PRPF19, YBX3, FASTKD1, VAMP2, RAB13, CBX3, CTTNBP2, ELOVL4, GDAP1, MFAP1, IQSEC1, CHD1L, FASTKD4, HABP4, EIF2S3, RPS14, RANBP1, IGSF21, SMARCA2, TSR1, MYO5A, GOLGA7, RPL23A, SELENOT, ELP3, SRSF11, NPTN, RBM14, VPS51, ORMDL3, NDUFS7, FGD4, CUL5, SMARCE1, EML3, TUBB, STAT3, SLC12A2, ECI2, SAP18, CWC22, KRT78, RABEP1, CCDC6, ACAT1, RPLP0, RPL13, SLC4A10, HSPD1, CLCN7, DDX23, ARFGEF2, TOMM20, MPC2, NUCLEOLIN, DCTN4, RPS27, TRMT10C, H1-0, SMARCC2, RETREG2, GOLGA3, TGFBRAP1, ASL, RPL35A, DFFA, CAMKV, STUB1, COG4, SLC23A2, PNN, COPA, PDS5A, PRORP, HK1, ECPAS, FCSK, DDX39B, SNF8, CRX, NELFA, MTCH2, CTBP1, NEMF, RAP1GAP, GIT1, THRAP3, RPS16, RSBN1L, COG6, GRIPAP1, STMN1, KLC4, PRKCA, ABCA8, LYRM9, SNX6, CCDC127, SEPTIN6, GCA, CSTF3, RDH14, RBM26, SLC8A1, IMMT, PGK1, HM13, TMEM41B, HP1BP3, LDHA, PAF1, GPD1, NUP93, NAPA, SLC6A9, TERF2, COPG1, WDR47, GPAT4, SNAP91, DCXR, SRP14, EEF1B2, PGM2L1, ACADSB, CELF1, SEC13, FRMD5, ACADS, EXOC1, CTTN, MAP1S, PTGR3, CCAR1, PCYOX1, CDKN2AIP, KIF21A, PEX14, SNRNP200, CHCHD3, ARFGEF1, GFAP, SLC39A7, AMER2, UBE2O, LGALS3, KLC1, PPP1R9B, SRSF3, LLGL1, FARP2, TPM1, PPP6C, VPS37A, AHNAK2, MXRA7, PPM1G, PI4KA, ATL1, EPRS1, HDLBP, BIN1, INA, ATP5PB, AUP1, UAP1L1, AGPAT1, MRPS26, CAMSAP3, GBP4, CAPN1, AP2A1, FAM114A2, RAB11B, EMD, SRPK2, ABLIM1, TMX4, ATP2B3, RAE1, CCNL1, STAT1, SRRM1, RPL22, WTAP, LUC7L, H4C1, HACD2, HSP90AB1, SYNE1, EEF1A2, UGP2, FKBP15, GPAA1, PKN1, RAB10, SYMPK, RPS26, EEA1, INF2, SERAC1, EIF3D, CKMT1A, EHD3, KBTBD11, PBRM1, PABPC4, PSMC5, AHCYL2, RPS5, ACO1, PNPLA6, VPS8, MAP1B, FARP1, SORBS2, SBF1, FUBP3, EIF2B2, ECHS1, ZNF638, TMED1, PEX19, HOOK1, STX5, HCN1, APOA1, NDUFB5, RASA4, PCBP1, WDR35, EPS15, GPD1L, DPM1, STAT5B, MAPK1, NLRX1, LNPK, GCN1, VARS1, MAP6, LUC7L3, THNSL1, MRPL16, ATP5F1A, SSR4, DDX3X, DCLK2, NOP9, RPS3A, LRSAM1, BRSK2, SNRNP40, PRDX2, SLC25A13, GOLGA2, CDS2, PRKG1, CPSF2, PLCB4, ALG10, LETM1, RPL14, SKIC8, CMAS, TOMM40, TMTC3, MRPL22, MTDH, POLR1C, GNL1, ATP5F1C, HNRNPUL2, CAPN2, PRPF6, PPP6R2, DNAJA1, RPL8, GLMN, SMPD3, GAD2, RTCA, NDUFA6, NUP85, SARS2, RAD50, DDX46, SERPINA1, HADHB, RHPN2, UBA2, SLC25A40, VCP, RPS15, MTHFD1L, GCDH, YTHDC1, SARNP, AP3S1, LRRC40, EXOC7, TBC1D15, RPS10, TRMT1L, TRIP11, CPNE6, RAP1GDS1, CYP27A1, MAP2K2, HNRNPR, CHP1, ITPR2, ARMCX2, EXD2, CCT3, PSMC3, SAG, AFF4, HNRNPH1, HACD3, MPP7, CC2D1A, SLC12A7, MSH6, MARK3, SF3B6, AIFM1, XPOT, PHC2, DNAJC6, UPF3B, APRT, HNRNPA2B1, IWS1, HSPA9, IP6K1, GRAMD4, AP2S1, IST1, PUF60, GSTT2B, MRE11, RAB29, VWA8, DMXL2, BZW2, PPP2R5B, SRSF5, PPM1A, SFXN4, EPB41L1, SCCPDH, PDE6B, CTNNA2, MTCL1, POLR3A, RDX, LIN7A, RPL15, UBTF, SNW1, SLC16A1, TRA2A, MYO3A, SF3B5, SLC25A12, RTCB, LRIT1, AGK, COPE, COPS4, RAB1B, EIF5A, TNPO2, ATP2C1, GFPT1, RAI14, ATP2A2, EIF4A1, LRRC1, OTULIN, EIF2S1, APOOL, CCT4, RNF20, ADIRF, LIG3, SLC25A4, INPP4A, PPM1B, KIF3B, TMEM109, SFXN5, TSLIG3B, DCAF8, NCLN, EIF3A, ARCN1, COPS7A, ATG4B, RHBDD2, CHD4, EWSR1, GLUL, PRPF40A, CANX, SMC1A, OSBP, MAOA, STOML2, PRPF38A, DACH1, PPP2CB, SLC4A4, ZRANB2, PFKFB2, ABCD3, GUF1, CPT1A, LMNB2, GBF1, GTF3C1, CDC73, KIAA1217, PEX11B, ATP5F1B, SMPD4, RPL6, TBK1, RHOT1, NUCKS1, POLR2H, YWHAZ, TMEM33, CAND2, NIPSNAP2, RUFY3, MRPS10, CSE1L, ABCC1, SAFB2, FIP1L1, FLOT1, LDAH, TTC21B, HDGFL2, PTBP1, CYFIP2, MEF2D, PPM1F, PSMD8, RIC8A, EZR, NEFH, ABCA7, STXBP3, SHMT2, SACM1L, RPL11, PTPN23, CNGB1, PDK3, PACSIN3, CTPS1, MYEF2, CCDC47, FLII, PPFIA3, NOLC1, RPS11, SERBP1, AP3B2, TM9SF2, MRPL44, GRK1, ABHD16A, EDC4, AGPS, IVD, ANK2, HNRNPL, PSME3, OPN1MW, KPNB1, TOP1, UBE3A, NSUN5, GALK1, GNAO1, TTC19, PPP2R2A, RHOT2, RBM12, BCAP31, UBXN4, TBC1D9B, STON1, PSMD5, G3BP2, ATP2B1, MYBBP1A, DGKE, FOXK1, IARS1, SLC1A4, NBAS, EPPK1, STAU1, DHRS3, SLC3A2, CLTB, CUL3, DNAJA4, TUBB2B, DHX15, LPCAT1, MRPS5, DCTN3, TUFM, MAPRE2, ECSIT, BRD2, PFKL, PKP4, MAPK3, SEPTIN11, CLIP2, TUBA4A, SNRPA, RRP12, SEC61A1, CCDC134, AIP, EMC2, ABHD14B, RUSF1, ERP29, HSPB6, IMPDH1, SORCS2, RRBP1, SCD5, MAGT1, AQP4, LARS1, NUP35, CLN6, HSPB8, BDH1, PTGES2, BRD3, ZDHHC17, PHB1, ALDH7A1, COMT, BRAF, NDUFS6, APP, PPM1H, RHOG, NDUFB8, CDK5RAP3, RPL18A, PPP2R5D, MAP4, PABPC1, MSN, FAM120A, PRKAR2B, PUM1, KLC2, NIPSNAP1, KIF1A, CTNNA1, AP2A2, CRBN, ULK3, EBP, AK4, MICU1, TPM4, PDE6A, ELOC, YWHAQ, HACE1, SMARCA5, THUMPD1, CAVIN1, NDUFAB1, AHNAK, DAB2IP, CHTOP, PCBP4, RER1, ERLEC1, TCP1, HNRNPK, NUP107, STRN3, AIPL1, ETFA, SLC1A2, SLC25A3, PDCD6IP, IFT140, SCAMP1, FBXO22, EIF2AK2, RPL4, LPGAT1, MICOS13, TKFC, TUBB3, PDK1, RPS28, VDAC3, ATP13A1, ACIN1, DBN1, VPS35, MAB21L1, CLPX, KHSRP, KIF5C, PRKAR2A, SLC1A3, IDH3G, ATP6AP2, PLEKHO2, MTOR, HNRNPLL, SELENOS, TTC9C, EEF1G, PRKDC, EXOC6B, PSME1, LARP1, PSMD1, MOCS3, ALDH1B1, ADSS1, HADHA, CALCOCO1, TARS1, NDUFS5, CLTC, ERBIN, PDHX, RMDN3, AGAP1, RPRD1A, POGZ, CRABP1, CALB2, RRP8, MTFP1, SKIC3, GPRIN1, UBE4A, ABCB7, TSLIG3A, CTNND2, PIGT, CCT5, SFXN1, CLUL1, UQCRC1, TPP2, LYRM4, TOMM70, NDUFB4, WRNIP1, AKAP17A, ACTBL2, NDUFA8, FRYL, PLCD1, DNM1L, MCU, ARL6IP4, RDH13, GPM6A, DNAJC8, YWHAE, NELFCD, ARL6IP5, FADS2, GUCA1A, MTFR1L, CACNA2D2, AP1G1, SRGAP3, RDH11, RING1, PDXK, NDUFA2, GALE, EIF1AX, DUSP3, ZNFX1, CLIP1, QTRT2, GTF3C5, SNRNP70, R3HCC1, DLD, HSPA4, COQ5, AP3M2, LGALS1, SYP, RAB1A, TUBGCP2, XPO4, COPS8, SRM, SLC25A5, ARL8A, WNK2, EEFSEC, EGFR, PPEF2, LRRC59, PRPSAP2, TIMM44, ESRRG, SLC2A1, SUGT1, VIPAS39, SEC63, UFL1, SKP1, PSMD4, DGAT1, EIF3F, MON2, COPZ1, GNAI2, KGD4, CAMSAP1, ROGDI, MPP4, UBR3, TUBB6, KRR1, EIF3E, RRAS2, PHB2, UBE3C, NUP62, CHMP6, DNAJC7, C2CD5, PARS2, RRM2B, KRI1, ARFIP2, GTPBP1, VPS45, PSME2, RCN2, RBM12B, MT-ATP6, EIF3K, MFN2, TAMM41, GNAS, SULT1A1, PDXDC1, GUCY1B1, MAP2K3, AIMP2, TST, HBA1, TMEM43, DKC1, PDZD8, TPD52L2, COL1A1, DYNC2H1, MRPS18A, HDDC3, OSBPL8, FARSB, SPCS2, VAT1, INPPL1, RPL36, LARS2, RSBN1, PDHB, ATP6V1B2, KIF3A, IFIT1, BCLAF1, SNX4, HEXIM1, RORB, ZW10, PGAM5, NAP1L1, RAB5A, ILK, PSMC6, GMPS, PANK4, LYAR, MYH14, PC, EFTUD2, DEK, WDR37, CDKN1B, ARFIP1, RAB18, PYGM, KRT9, YWHAB, COX5B, RBPMS, SHTN1, CCNY, SYNGR3, MOGS, RACK1, XPO1, VPS28, RPL10, RPL29, NDUFS8, SQOR, ABR, SLC25A22, PISD, VPS4A, CUL4A, EEF1E1, CAPZA2, RAB5B, TMPO, ANP32B, PLCB1, GRIA4, IDH3B, NDUFB10, SLC25A25, SUB1, EIF2B3, RNPS1, CTNNB1, LRPAP1, CCAR2, MRPS7, CD59, HNRNPU, FAF2, SV2B, DNAJC19, SLC17A7, PSMC1, CAMK2A, RPS6KA5, PSIP1, LSAMP, ABCF3, C1QBP, EIF3L, CHMP2A, HIRIP3, HSPA8, ATP6V1G1, TMEM126A, ATP2B4, MMAB, SLC24A2, SEPTIN3, RAB35, SNRNP27, MAP2, HSD17B4, ARL8B, LYPLA2, NDUFV3, DYNC1I1, PRKACB, IQGAP1, CWC15, SAR1A, GATD3, VPS18, PCIF1, PPT1, RAB7A, AKAP8, PIGO, SLC38A3, PSMD6, NAPB, AHCY, LIN7C, GLIPR2, MAD1L1, SLC12A5, TNPO1, TMCO1, RNH1, PSMC2, TBCD, PDCD10, PTPRF, HOOK3, RUVBL2, BACC1, G6PD, THNSL2, PPP2R5A, PPFIA1

Column: 41598_2026_53283_MOESM3_ESM.xlsx-Proteins_more_enriched_in_RD-Name
Genes (202): GYS1, MT-ND1, RPL15, SLC3A2, TRA2B, ABCF2, WASHC4, NTM, PHB1, MTX1, TPI1, VAPA, ATP6V0A1, EEF1G, COX6A1, SLC6A1, RPL35A, IMPG2, TPM1, GANAB, NDUFAB1, TMEM63B, RPL30, NAP1L1, SLC4A4, UPF1, LDAH, IMPA1, STX1A, TPM2, LSAMP, COX5B, SNCG, SEC62, SLC38A3, TRA2A, SORCS2, PABPC1, ATP5F1B, PCSK1N, CCNY, CTR9, GUCY2D, VDAC2, CNNM3, RPL34, H1-0, CIRBP, RETREG2, TPM3, RTF1, SEC63, SELENOT, SSR4, NUCKS1, PTMA, HNRNPK, MRPS22, NME3, IGF2BP2, EIF3I, SCAMP3, APP, CD59, SLC4A10, CES1, SSB, ANP32B, RPL10A, KHDRBS1, SRSF2, NDUFB9, DCAF8, TIMM50, RNF170, LEO1, NDUFV3, SRSF10, DAD1, CELSR2, RAB3GAP2, IPO5, SAMM50, CEND1, HTATSF1, YWHAE, SYT1, SLC7A5, LNPK, VPS11, ATL3, DCAF1, NT5E, ERGIC1, TBC1D15, RPLP0, TNR, AFF4, ANP32E, PEX19, DKC1, GPAA1, TM9SF3, SCAMP5, PURA, ACBD5, NDUFA11, SLC37A4, ERBIN, COX5A, TTYH1, AHCYL2, RRAS, SRRM1, SLC24A1, MRPS34, GPM6B, CLPTM1, UBA5, RRM2B, NDUFB10, STX12, HNRNPA2B1, PIGT, HNRNPC, NOLC1, NAP1L4, YBX1, SYAP1, PPM1F, NDUFS2, IMPG1, STX1B, ASL, GAR1, TMEM245, HMGA1, SUGT1, RPLP2, MRPS18B, CALCOCO1, UQCRC1, VDAC3, CACNA2D2, SRSF6, RPL7A, ROM1, SRPK2, RTN1, VDAC1, CMTM4, NUCLEOLIN, RAB1B, ATP2B4, NXNL1, LARP7, ERLEC1, COX4I1, MRPS9, FAM114A2, MRPS7, ERLIN2, PIGK, RPL18, RNH1, MTCH2, OTUB1, BRD3, BCLAF1, RPL6, TM9SF2, MRPS5, NDUFB3, H1-10, AP3M2, MFF, SYNGR1, TNPO2, KGD4, GNGT1, HM13, RPL27, MRPS27, PHB2, PIGS, MRAS, LZIC, NDUFC2, ANP32A, PTCD3, PPM1G, TMEM70, TIAL1, EIF3B, IWS1, TMEM43, PGRMC2, RBM3, SET, NPM1, AQP4, SLC6A9

Column: 41598_2026_53283_MOESM3_ESM.xlsx-Proteins_less_enriched_in_RD-Name
Genes (152): PPP1R9B, SAFB, POLR2H, COBLL1, PKP4, EHD1, KIF2A, GUF1, CSRP2, GTF2I, SEPTIN6, PNPLA8, BIN3, TUBB6, MICOS13, CALD1, HOOK3, SHTN1, SEPTIN7, RDH14, MIMS1, CHD4, SNRPA1, UBA2, TPR, CCDC6, ATP6V1G2, AP2A2, CTPS1, SFPQ, SMARCA4, CCAR2, MAP4, AMPH, POLB, CDC42EP4, UQCC2, SMC1A, PDCD6IP, FBXO22, MTFR1L, SLK, EIF2AK2, LIN7A, BIN1, LYRM9, THUMPD1, MNDA, TRIM28, AP2M1, KBTBD11, PDZD8, MTA2, MSN, INPPL1, KIF5C, KLC1, LRRC40, LRRC57, SMNDC1, SEPTIN11, SNTB2, UGGT1, SLC25A4, ZC2HC1A, DDX5, RPS10, AP2B1, WFS1, EIF4G3, SNRNP27, SNRPN, SNRPA, CYFIP2, CAPZB, DCXR, SEPTIN3, AIP, SNRPD2, TANC1, RPS7, PLCB1, RDX, CDC42BPB, OSBP, LARS1, PITPNM2, MAP7D1, IST1, AP2A1, ERP29, SARNP, CAVIN1, POLR1C, EHD2, STXBP3, TLN2, OXSR1, SYNJ1, DNM3, FOXK1, KIF5B, AMER2, TFAM, POLR2A, ZNF638, RAC1, HSPA2, CCT7, ATP5MF, KIF3A, SEPTIN8, ZFR, GIT1, MAP2, LLGL2, GPX4, GMPPA, SUGP2, CFL1, PTPN23, ARHGEF37, PDHX, NUP88, SNRPC, COL1A1, RPRD1B, IQGAP1, LLGL1, CCDC93, SEPTIN2, ZNF24, STK39, SNRNP70, ATP5IF1, GOLGA3, CDC37, RPS16, ARR3, UQCC1, NONO, MYO6, SEPTIN9, PSPC1, HSPB8, RPRD1A, SH3GL2, TCERG1, PACSIN3, SEPTIN10, VPS33B, SBDS
